Paper: PMC8119446 (part 1 of 2)
Source: Rummagene, which extracts columns of genes from supplementary tables. Genes are given as human symbols even where the study used another organism, and not in the table's order.

Column: 41598_2021_89464_MOESM21_ESM.xlsx-Sheet1-Name; 41598_2021_89464_MOESM21_ESM.xlsx-Sheet2-Name
Caption: genes annotated by GO, Reactome pathway, and InnateDB databases was integrated into Supplementary Table **21**  Supplementary Information 21
Genes (72): ADCY8, ALDOC, APOA4, ARPC1B, ATP6V0B, ATP6V0D1, ATP6V0E2, BCAR1, BMX, BRK1, C1QB, C6, C8A, CEBPB, CFD, CFI, CISH, CNN2, COCH, COLEC11, COX5B, CYBA, DHCR24, F11, FAU, FRK, FZD1, GAPDH, GFI1, HBE1, HEXIM1, HOXA9, IL1RAPL1, IL22, INSIG1, LCK, MAPK10, MASP1, MASP2, MIF, MMP1, NAPRT, NFKBIB, NLRX1, NOP53, NOS1, NR1H4, OTOP1, OTUB1, PADI2, PKM, PPIA, PRSS2, PSMD11, PTX3, RARRES2, RBM14, RHOG, SCN5A, SERPING1, SFTPA2, SHC1, SLC11A1, SLC26A6, SREBF1, STAT2, STING1, TKFC, TRIM42, TRIM62, TRPM2, WNT3A

Column: 41598_2021_89464_MOESM8_ESM.xlsx-Sheet1-Name
Caption: In addition, 9**8**  Supplementary Information 8
Genes (827): AAAS, ABCB8, ABCG4, ABHD17A, ACMSD, ADAMTS1, ADAMTS19, ADARB2, ADGRG2, ADGRG3, ADIPOR1, ADRB2, AFMID, AGBL3, AGXT2, AHDC1, AK9, ALB, ALDH4A1, ALDOC, ALG3, AMBP, AMPH, AMT, ANKFN1, ANO4, AP3S2, APBA3, APBB1, APEH, APH1A, APOA1, APOLD1, AREG, ARHGAP35, ARMC3, ARNT, ARPC1B, ARSA, ARSG, ASB15, ASIC5, ASIP, ASMT, ASPA, ASTL, ASZ1, ATG101, ATP13A2, ATP2A3, ATP5F1B, ATP5F1D, ATP5MC2, ATP5MC3, ATP6V0B, ATP6V0D1, ATP8A2, AUP1, AXDND1, B3GAT1, B4GALNT3, B4GALT2, BACE1, BAHCC1, BAK1, BCAR1, BCL7B, BCL9L, BEST3, BFSP2, BIRC5, BOC, BORCS6, BRPF1, BRS3, BTG2, C10orf71, C12orf43, C1QB, C3, C4A, C6, C8A, CACNA1B, CACNA1D, CADPS2, CALCR, CAPN15, CAPN3, CAPN8, CARD10, CBLN2, CBX6, CCDC112, CCDC40, CCDC42, CCDC61, CCDC86, CCDC89, CCDC97, CCND3, CCNT1, CD320, CD5, CD6, CD9, CDC20B, CDC26, CDH1, CDH10, CDH17, CDH18, CDK2, CDK5, CDK5RAP3, CDT1, CEBPB, CEMIP, CEP57L1, CETP, CFAP100, CFAP61, CFD, CFI, CFTR, CHAC1, CHEK1, CHRNA6, CHST12, CHST2, CHURC1, CIAO1, CIB1, CKMT2, CLCN7, CLEC3A, CLIC2, CLP1, CLPP, CLU, CLUL1, CNDP1, CNGA1, CNGB3, CNN2, CNTN2, COA1, COASY, COL13A1, COL22A1, COL28A1, COL9A1, COLEC11, COLQ, COMMD3, COQ4, CORO7, COX5B, COX6A1, CPA6, CPB2, CPLX1, CRACD, CREB3L3, CS, CTDSP1, CTSK, CYB561A3, CYBA, CYP19A1, DALRD3, DAZL, DBNL, DEDD, DES, DGKA, DGKI, DMC1, DNAH5, DNAJB2, DNAJC28, DNMT1, DNMT3B, DNPEP, DOCK3, DOHH, DOK1, DOK3, DPEP1, DRC1, DRC7, DTX2, DYNC1I1, DYRK1B, E2F1, ECH1, EEF1A2, EEF2, EGF, EGFL6, EI24, EIF4EBP2, ELOF1, ENG, EPHA8, ESPL1, ETV1, ETV3, EVI5L, EXOC1L, EXOSC1, EXOSC5, F11, FAAH2, FAAP100, FADS2, FAHD2A, FAM110A, FAM240B, FAM89A, FARSA, FASTKD4, FAT3, FAU, FBLN1, FBXL20, FBXL7, FDPS, FDXR, FERMT2, FGF13, FGF3, FGL1, FHAD1, FHIP1B, FHL3, FHOD1, FKBP10, FKBP8, FLAD1, FOXRED1, FPGS, FREM1, FRK, FRS3, FURIN, FUS, FZD1, GABARAP, GABRA4, GABRA5, GABRB3, GABRG1, GAD2, GAL, GALNT14, GAPDH, GATA4, GCAT, GCDH, GCM1, GDPD4, GET3, GFI1, GHDC, GHRHR, GIT1, GJA8, GLMP, GLP1R, GLP2R, GLRA3, GLT1D1, GLT8D2, GM2A, GNAT3, GNG7, GNMT, GOT1, GPRIN2, GPX1, GRIA4, GRM5, GRN, GSG1, GSTM2, GSTM3, GTF3C2, GUCA1B, GYS2, H1-10, H2AJ, H4C1, H4C4, H4C6, HDAC7, HEPHL1, HES1, HEXIM1, HGD, HGF, HHIP, HHIPL2, HIC1, HK2, HKDC1, HMGA1, HNRNPA0, HNRNPA1, HOXC10, HOXC11, HOXC5, HOXC8, HOXD12, HPS1, HPS6, HSPBP1, HTR2A, HTRA2, HYAL3, ID3, IDH2, IDH3B, IGDCC3, IGF2BP1, IGFBP4, IL1RAPL1, IL22, IL6R, IL9, ILF3, INSIG1, IRF2BP2, IRF2BPL, ITGB6, ITIH3, JAK3, JUND, KBTBD12, KCNH8, KCNN3, KCNS2, KCNU1, KCTD7, KEAP1, KIAA0319, KIF18B, KIF25, KIFBP, KIFC1, KIRREL1, KLF2, KLHL40, KMT5C, KRI1, KRTCAP2, LAMB2, LAMP5, LCK, LECT2, LENG8, LGSN, LIMD1, LIPC, LIPG, LLGL1, LMF2, LMO3, LOXHD1, LPAR3, LRIT3, LRRC14B, LRRC2, LRRC74A, LYPLA2, MAEL, MAFA, MAK, MALRD1, MAP3K15, MAP3K7CL, MAX, MCAM, MCM5, MCOLN2, MCRIP1, MCRS1, MDGA2, MED19, MED24, MEI4, MEIG1, MEIOB, MEIOC, METTL13, METTL25B, MEX3B, MFSD12, MFSD2A, MGAT2, MID1IP1, MIEN1, MIF, MINDY1, MKNK2, MLANA, MMP15, MMP27, MMS19, MNS1, MON1A, MORN4, MORN5, MPEG1, MPI, MPV17L2, MRPL10, MRPL12, MRPL16, MRPL24, MRPL34, MRPL43, MRPL9, MRPS2, MRPS21, MRPS30, MSMO1, MT-ATP8, MT-ND6, MTA2, MTCH2, MTFP1, MTMR11, MUC6, MVD, MVP, MXD3, MYC, MYH7, MYL9, MYO1G, MYO1H, MYO3B, MYO7A, NAGLU, NAPA, NAPRT, NBL1, NDUFA13, NDUFB4, NDUFB6, NDUFB7, NDUFB9, NDUFS2, NDUFS5, NDUFS7, NDUFS8, NDUFV1, NECAB1, NFKB2, NFKBIB, NHERF1, NHP2, NHSL2, NKIRAS2, NLRX1, NMBR, NME8, NMRK2, NOP53, NPHS2, NPM3, NPRL2, NQO1, NR0B1, NR2F6, NRCAM, NRG1, NT5C3B, NTRK2, NUDT16L1, NUP160, OGDH, OPRK1, OS9, OSBP, OTOGL, OTOP1, OTUB1, PAK4, PARS2, PATL1, PAX7, PCARE, PCDH8, PDE6B, PDE6C, PDILT, PDZRN3, PEBP1, PEF1, PGAM1, PGAP2, PGAP3, PGLS, PHACTR1, PHF19, PIGS, PIGV, PKM, PLBD2, PLCH1, PLD5, PLEKHA2, PLEKHH1, PLEKHM1, PLEKHM3, PLIN4, PNKD, PNLIP, PNPO, POLR2I, POU6F2, PPDPF, PPEF1, PPFIA2, PPIA, PPIB, PPIL1, PPP1CA, PREB, PRKAB2, PRLR, PRPF19, PRR7, PRSS3, PRUNE1, PSD2, PSMD11, PSMD3, PTK7, PTN, PTPN5, PTPN9, PTPRQ, PTX3, RAB24, RAB37, RACK1, RAD21L1, RAD23A, RAD51D, RAD9A, RAI1, RAMP3, RARA, RASEF, RBBP8NL, RBM14, RBM15, RBM46, RBP3, RCC1, RCC2, RELA, RFC5, RFX5, RGS14, RGS6, RGSL1, RIBC2, RIT2, RNF208, RNF41, RNF44, RNPEP, RNPS1, ROR2, RORB, RORC, ROS1, RPL10A, RPL15, RPL28, RPL37A, RPLP1, RPS10, RPS11, RPS14, RPS15, RPS17, RPS2, RPS26, RPS27, RPS28, RPS29, RPS3, RPS5, RRS1, RSPH14, RSPO2, RSPO3, RUVBL2, S100A10, S100A6, S1PR4, SAMD7, SAP18, SASH3, SATB2, SCAP, SCD, SCN11A, SCN4A, SCN5A, SCNM1, SDHAF2, SDR16C5, SELENOH, SELENOW, SEMA3E, SEMA4B, SEMA4G, SEMA5B, SEMA6D, SERP1, SERPINE3, SESN2, SF3B4, SF3B5, SFTPA2, SFXN3, SH2B3, SH2D3C, SH2D4B, SH3TC1, SHC1, SHC3, SHE, SHKBP1, SHOC1, SIAH3, SIGMAR1, SIRT2, SIX2, SKIC2, SLA2, SLAIN1, SLC11A1, SLC12A1, SLC13A4, SLC17A6, SLC17A8, SLC19A1, SLC1A3, SLC22A16, SLC24A1, SLC24A5, SLC25A11, SLC25A28, SLC25A39, SLC25A40, SLC25A44, SLC26A11, SLC26A7, SLC30A10, SLC35A4, SLC35F4, SLC35F6, SLC36A1, SLC39A1, SLC45A2, SLC4A2, SLC5A7, SLC67A1, SLC6A18, SLC7A3, SLC8B1, SLC9A3, SLCO1C1, SMARCD2, SMC1B, SMIM12, SMPD1, SNRNP70, SNTA1, SNTG2, SNX11, SNX17, SNX33, SORT1, SOX30, SP1, SPACA1, SPARCL1, SPATA20, SPRYD3, SPTSSB, SRA1, SREBF1, SREBF2, SRGN, SSR4, STAT2, STAT5B, STAT6, STIM1, STK31, STOML1, STS, SULT1B1, SULT6B1, SUN2, SUSD1, SUSD2, SUV39H1, SVBP, SYCP1, SYCP2, SYNGR1, SYNGR2, SYT13, SYTL1, TACR3, TAF10, TAFA2, TAGLN2, TAP1, TAP2, TAPBP, TBC1D25, TCIRG1, TDO2, TDRD1, TDRD15, TECRL, TEKT4, TEKT5, TEPSIN, TESMIN, TFAP2D, TFAP4, TFPT, TGFB1, TGM2, TGM3, TH, THOC3, THY1, TIMELESS, TIMM10, TIMM13, TIMM8A, TIMP2, TIPE1, TLCD2, TLCD4, TMBIM1, TMBIM6, TMC1, TMCO6, TMEM115, TMEM119, TMEM121, TMEM167B, TMEM214, TMEM222, TMEM79, TMPRSS7, TMUB1, TNPO2, TNPO3, TOMM40L, TP53I11, TPD52L1, TPO, TRAF4, TRHR, TRIM3, TRIM42, TRPA1, TRPC3, TRPC7, TRPM3, TRPV1, TRPV6, TSGA10, TSHR, TSPAN19, TSPO2, TUBA1A, TUBB, UBA52, UBALD2, UBE2C, UBE2S, UBL5, UBL7, UCK2, UNG, UPK3A, USP36, UTP4, VAT1L, VMO1, VPS16, VPS51, VPS72, VWC2, VWDE, WBP1, WDR72, WDR76, WDR83, WIPF3, WNT3A, YIF1B, ZBTB39, ZC3HC1, ZDHHC5, ZFP36L1, ZIC1, ZNF395, ZNF687, ZNF804A, ZP2, ZPBP

Column: 41598_2021_89464_MOESM22_ESM.xlsx-Sheet1-node1
Caption: with the combined score ≥ 0.4 were shown in sheet 1 of Supplementary Table **22**  Supplementary Information 22
Genes (42): ALDOC, APOA4, ATP6V0D1, ATP6V0E2, BCAR1, C6, C8A, CFD, CFI, CNN2, COLEC11, CYBA, F11, FRK, GAPDH, GATA4, GFI1, HRG, HSPBP1, IL7, INSIG1, MAPK10, MASP1, MMP1, NLRX1, NR1H4, OLFM4, PKM, PPIA, PRSS2, PSMD11, PTX3, RAD23A, SERPING1, SHC1, SLC11A1, SLC26A6, SREBF1, SREBF2, STAT2, TRIM62, WNT3A

Column: 41598_2021_89464_MOESM22_ESM.xlsx-Sheet1-node2
Caption: with the combined score ≥ 0.4 were shown in sheet 1 of Supplementary Table **22**  Supplementary Information 22
Genes (47): ADCY8, APOA4, ATP6V0B, ATP6V0E2, BMX, C1QB, C6, C8A, CEBPB, CFI, CFTR, CISH, CNN2, COCH, DHCR24, DUOX2, FRK, FSCN1, FZD1, GAPDH, GFI1, HRG, HSPBP1, IL22, INSIG1, LCK, MAPK10, MASP1, MASP2, MIF, MMP1, NOS1, NR1H4, OLFM4, OTUB1, PKM, PRSS2, PSMD11, PTX3, SERPING1, SHC1, SLC11A1, SREBF2, STING1, TKFC, TRPM2, WNT3A

Column: 41598_2021_89464_MOESM22_ESM.xlsx-Sheet2-node
Caption: with the combined score ≥ 0.4 were shown in sheet 1 of Supplementary Table **22**  Supplementary Information 22
Genes (84): ADCY8, ALDOC, APOA4, AREG, ARPC1B, ATP6V0B, ATP6V0D1, ATP6V0E2, BCAR1, BMX, C1QB, C6, C8A, CEBPB, CFD, CFI, CFTR, CHAT, CISH, CNN2, COCH, COLEC11, CYBA, DHCR24, DUOX2, E2F1, F11, FRK, FSCN1, FZD1, GAPDH, GATA4, GFI1, HBE1, HOXA9, HRG, HSPBP1, IL1RAPL1, IL20RB, IL22, IL5, IL7, INSIG1, LCK, MAPK10, MASP1, MASP2, MIF, MMP1, NAPRT, NKIRAS2, NLRX1, NOS1, NR1H4, OLFM4, OTOP1, OTUB1, PADI2, PKM, PPIA, PRL, PRSS2, PSMD11, PTX3, RAD23A, RARRES2, RBM14, RHOG, S100A10, SCN5A, SERPING1, SFTPA1, SHC1, SLC11A1, SLC26A6, SREBF1, SREBF2, STAT2, STING1, TKFC, TRIM42, TRIM62, TRPM2, WNT3A

Column: 41598_2021_89464_MOESM26_ESM.xlsx-Sheet1-gene_name
Caption: binding sites (Supplementary Table 25 sheet 1). Among these possible targets, expression profiles of 14**26**  Supplementary Information 26
Genes (7): E2F1, HSPBP1, INSIG1, MAPK10, MASP2, PSMD11, SERPING1

Column: 41598_2021_89464_MOESM18_ESM.xlsx-Sheet1-Name
Caption: the InnateDB database (http://innatedb.sahmri.com/annotatedGenes.do?type=innatedb, Supplementary Table 17) were analyzed in our experiments (Supplementary Table **18**)  Supplementary Information 18
Genes (358): AAMP, ABCG1, ADAM10, ADCY8, AICDA, AIP, AMFR, ANKRD17, ANO6, ARF6, ASCC3, ATF2, ATG16L1, ATG9A, AZI2, BCAR1, BCL10, BCL2A1, BDKRB2, BECN1, BIRC5, BMX, BTK, C1QBP, C1R, C1S, C2, C3, C4BPA, C5, C6, C7, C8A, C8B, C8G, CALCOCO2, CAMK2A, CAPRIN1, CASP10, CASP6, CCDC88A, CCL1, CCNA2, CCNT1, CCR4, CCR7, CD14, CD180, CDK9, CEBPB, CEBPD, CISH, CNOT8, CNPY3, COLEC12, COPS8, COX5B, CREB1, CRKL, CSK, CTLA4, CTNNAL1, CTSD, CTSH, CTSK, CTSS, CXCL12, CXCL14, CXCL8, CXCR1, CYBA, CYBB, CYLD, CYTIP, DAB2IP, DDX3X, DHCR24, DHX33, DNM1L, DR1, DYNC2I2, ECSIT, EFTUD2, EGR1, EIF2AK2, ELAVL1, ELMOD2, ELP2, ERAP1, ETS1, F11, F2R, F2RL1, F2RL2, F2RL3, FBXW5, FLI1, FXR1, FZD1, G3BP1, GAB1, GJA1, GLI1, GNAI3, GPSM1, GRK5, HACE1, HDAC11, HDAC2, HIF1A, HIF1AN, HMGB1, HMGB2, HMGB3, HOXA9, HSP90AA1, IFI6, IFIH1, IFIT5, IFITM1, IFITM3, IFNG, IFNGR2, IFRD1, IGF1R, IKBKB, IKBKE, IL10, IL12A, IL13RA1, IL18R1, IL1B, IL1RAPL1, IL2, IL22, IL2RG, IL6, IL6ST, IL7R, ILF3, ING4, INSIG1, IRAK1BP1, IRAK2, IRF2, IRF4, IRF6, IRF9, ITGA3, ITGAV, ITGB1, ITGB3, JAK1, JMJD6, JUN, KAT2B, KITLG, KPNA1, LGALS1, LGALS8, LPCAT2, LY86, MAFB, MALT1, MAP1LC3C, MAP2K1, MAP2K2, MAP2K3, MAP2K4, MAP2K6, MAP3K1, MAP3K12, MAP3K14, MAP3K3, MAP3K4, MAP3K7, MAPK8, MAPK9, MASP1, MASP2, MAVS, MFF, MFN1, MID1, MID2, MIF, MKNK1, MLST8, MMP7, MOV10, MST1R, MTA1, MUL1, MX1, MYH9, NCKAP1L, NFATC2, NFKBIA, NFKBIB, NFKBIE, NFKBIZ, NKIRAS1, NKIRAS2, NOX4, NOXA1, NUP153, NUP214, OPTN, OTUB1, OTUD5, OTUD7B, P2RX7, PARD3, PDCD1LG2, PDE12, PELI2, PIAS1, PIAS2, PIAS4, PIK3CA, PIK3CB, PIK3R1, PKN1, PLA2G2A, PLK1, POLR2F, PPARG, PPARGC1A, PPIA, PPP3CA, PRKCA, PRKDC, PRKX, PROCR, PSMA7, PSTPIP1, PTAFR, PTCH1, PTGS2, PTK2, PTK2B, PTPN2, PTPRC, PTX3, RAB11A, RACK1, RAD21, RANBP9, RCAN1, RCOR1, RELA, RIPK1, RIPK2, RNASEL, RNF41, RORC, RPS19, RPS6KA5, RSAD2, RUNX3, SAMHD1, SCAMP5, SCN5A, SERPING1, SFTPA2, SH2D1A, SIAH1, SIAH2, SIGIRR, SIGLEC15, SIVA1, SKP2, SLAMF8, SLC15A4, SLC22A3, SLX4, SMAD3, SMAD6, SMARCA2, SMARCE1, SNAP23, SNX27, SOCS2, SOCS3, SOCS5, SOCS6, SPHK1, SPI1, SPON2, SPP1, SRC, SREBF1, STAT3, STAT5B, STING1, SUGT1, SYK, TET2, THRB, TIFA, TLR3, TLR4, TLR5, TNFAIP3, TNFRSF13B, TNFRSF18, TNFRSF1B, TNFSF10, TNIP3, TP63, TP73, TPP2, TRADD, TRAF1, TRAF6, TRAFD1, TRAIP, TRAT1, TRIM13, TRIM14, TRIM23, TRIM24, TRIM25, TRIM27, TRIM32, TRIM36, TRIM37, TRIM42, TRIM45, TRIM50, TRIM55, TRIM62, TRIM63, TRIM66, TRIM67, TRIM7, TRIM71, TRIM8, TRIM9, TRPV2, UBE2N, UBE2V2, UBE2W, UCHL1, ULK1, USP7, VDR, VEGFA, VPS45, WNT2B, WNT3A, WNT9B, XDH, XRCC5, XRCC6, YWHAE, ZBTB16, ZMYND11

Column: 41598_2021_89464_MOESM18_ESM.xlsx-Sheet2-Name
Caption: the InnateDB database (http://innatedb.sahmri.com/annotatedGenes.do?type=innatedb, Supplementary Table 17) were analyzed in our experiments (Supplementary Table **18**)  Supplementary Information 18
Genes (25): ADCY8, BCAR1, BMX, C8A, CEBPB, CISH, COX5B, CYBA, DHCR24, F11, FZD1, HOXA9, IL1RAPL1, IL22, INSIG1, MASP1, MASP2, NFKBIB, OTUB1, PPIA, PTX3, SCN5A, SREBF1, TRIM42, WNT3A

Column: 41598_2021_89464_MOESM18_ESM.xlsx-Sheet3-Name
Caption: the InnateDB database (http://innatedb.sahmri.com/annotatedGenes.do?type=innatedb, Supplementary Table 17) were analyzed in our experiments (Supplementary Table **18**)  Supplementary Information 18
Genes (30): ADCY8, BCAR1, C6, C8A, CEBPB, CTSK, CYBA, F11, FZD1, HOXA9, IL10, IL1RAPL1, IL22, MASP2, MIF, MOV10, NFKBIB, NKIRAS2, OTUB1, PPIA, RELA, RORC, SERPING1, SPHK1, SREBF1, STING1, TRIM42, TRIM50, TRIM62, WNT3A

Column: 41598_2021_89464_MOESM18_ESM.xlsx-Sheet4-Name
Caption: the InnateDB database (http://innatedb.sahmri.com/annotatedGenes.do?type=innatedb, Supplementary Table 17) were analyzed in our experiments (Supplementary Table **18**)  Supplementary Information 18
Genes (32): BCAR1, BIRC5, C3, C6, C8A, CCNT1, CEBPB, COX5B, CTSK, CYBA, F11, FZD1, IL1RAPL1, IL22, ILF3, INSIG1, MIF, NFKBIB, NKIRAS2, OTUB1, PPIA, PTX3, RACK1, RELA, RNF41, RORC, SCN5A, SFTPA2, SREBF1, STAT5B, TRIM42, WNT3A

Column: 41598_2021_89464_MOESM18_ESM.xlsx-Sheet5-Name
Caption: the InnateDB database (http://innatedb.sahmri.com/annotatedGenes.do?type=innatedb, Supplementary Table 17) were analyzed in our experiments (Supplementary Table **18**)  Supplementary Information 18
Genes (14): ADCY8, C6, C8A, CEBPB, F11, FZD1, IL1RAPL1, IL22, MASP2, NFKBIB, RELA, SCN5A, SERPING1, SOCS3

Column: 41598_2021_89464_MOESM18_ESM.xlsx-Sheet6-Name
Caption: the InnateDB database (http://innatedb.sahmri.com/annotatedGenes.do?type=innatedb, Supplementary Table 17) were analyzed in our experiments (Supplementary Table **18**)  Supplementary Information 18
Genes (7): C8A, CEBPB, F11, FZD1, IL1RAPL1, IL22, NFKBIB

Column: 41598_2021_89464_MOESM6_ESM.xlsx-Sheet1-Name
Caption: tissue samples at 24 h post vaccine injection relative to control group (Supplementary Table **6**)  Supplementary Information 6
Genes (879): A1CF, AAAS, ABCA4, ABCB11, ABCB8, ABCG4, ABCG8, ABHD1, ACAN, ACER1, ACMSD, ACSBG1, ACSM3, ACSM5, ADAM22, ADAMTS19, ADAMTS20, ADARB2, ADCY1, ADCY8, ADCYAP1, ADGB, ADGRB1, ADGRD1, ADGRG1, ADGRG2, ADGRG3, ADPRHL1, AGBL1, AGBL3, AGBL4, AGXT2, AIFM3, AK5, AK7, AK9, ALB, ALDH8A1, ALDOC, ALX1, AMBP, AMPH, ANKFN1, ANKS1B, ANO2, ANO4, ANXA10, AOX1, APEH, APOLD1, AQP12A, AREG, ARHGEF33, ARL14, ARMC3, ASB15, ASIC5, ASIP, ASMT, ASPA, ASTL, ASZ1, ATP13A4, ATP13A5, ATP2C2, ATP5F1B, ATP5MC2, ATP5MC3, ATP7B, AXDND1, B3GALT1, B3GAT1, BAALC, BCAR1, BEGAIN, BEST3, BFSP1, BFSP2, BMX, BOLL, BORCS6, BRDT, BRK1, BRS3, BSND, BTF3, C14orf39, C18orf63, C1QTNF4, C22orf23, C4A, C6orf163, C8A, CA10, CA13, CA4, CA8, CABP1, CACNA1D, CACNA1E, CACNA1H, CADM2, CADPS2, CALCR, CALHM1, CAPN14, CAPN3, CAPN8, CAPS2, CARD10, CASR, CBX6, CCBE1, CCDC122, CCDC134, CCDC148, CCDC181, CCDC42, CCDC63, CCKAR, CCN4, CCNA1, CCND3, CD9, CDC26, CDC6, CDH1, CDH10, CDH18, CDH19, CDH7, CDH8, CDH9, CDHR1, CDK2AP2, CDK5, CDT1, CEBPB, CENPA, CEP57L1, CERKL, CERS6, CFAP100, CFAP107, CFAP221, CFAP57, CFAP61, CFAP96, CFAP99, CFI, CFTR, CGA, CHAC1, CHADL, CHAT, CHEK1, CHRNA6, CHST2, CHTF8, CHURC1, CIAO1, CIB1, CISH, CKS2, CLCA1, CLDN14, CLEC3A, CLIC2, CLP1, CLPP, CLUL1, CNDP1, CNGA1, CNGB3, CNMD, CNTN2, CNTN4, CNTN5, CNTN6, COA1, COCH, COL13A1, COL19A1, COL22A1, COL28A1, COL9A1, COLEC11, COLQ, COX14, COX5B, CPA6, CPB1, CPB2, CPZ, CRACD, CRB1, CREB3L3, CREG2, CRHBP, CRIP2, CS, CSMD3, CUBN, CUX2, CXCL13, CYBA, CYP17A1, CYP19A1, CYP4V2, CYP51A1, CYP7A1, DAZL, DEUP1, DHCR24, DHDH, DHRS7C, DHX32, DLGAP2, DMC1, DMP1, DNAAF11, DNAH5, DNAH8, DNAI3, DNAI4, DNAJC28, DOHH, DPM3, DPP6, DPYS, DRC1, DRC11, DRC7, DRD3, DRD4, DRP2, DTHD1, DUOX2, DYNC1I1, E2F1, ECH1, EFCAB5, EFHB, EGF, ELOF1, ENPEP, EPB42, EPHA8, EPYC, ERBB2, ERBB3, ESPL1, ESR2, ESYT3, EVC2, EXOSC5, F11, F13B, FADS2, FAIM2, FAM110A, FAM135B, FAM13C, FAM180A, FAM3B, FAM43A, FARSA, FBXL13, FBXO15, FDPS, FER1L6, FGA, FGF13, FGF14, FGF3, FGF6, FGFR4, FGL1, FIBCD1, FKBP11, FLAD1, FMC1, FOXG1, FOXO6, FOXP2, FRK, FSCN1, FSD2, FSHB, FSTL5, FTCD, FUS, FZD1, G6PC3, GABRA2, GABRA4, GABRA5, GABRB3, GABRR1, GAD1, GALNT14, GALT, GATA4, GBE1, GCAT, GCM1, GDF10, GDPD4, GFRA2, GFRAL, GHRHR, GLDN, GLP1R, GLP2R, GLRA3, GLT8D2, GM2A, GMPPB, GNAT3, GNMT, GPAT2, GPM6A, GPR20, GPR39, GRB14, GREB1, GRIA2, GRIA3, GRIA4, GRID1, GRIN1, GRIN3B, GRM1, GRM3, GRM5, GRN, GRP, GRXCR1, GSG1, GSTM3, GTF2A1L, GUCA1B, GYS2, H2AJ, H4C1, H4C6, HAAO, HABP2, HACD1, HEPACAM2, HEPHL1, HGD, HGF, HGFAC, HHIP, HIC1, HKDC1, HNF4A, HORMAD2, HOXA11, HOXA9, HOXC11, HOXC5, HOXC8, HOXD11, HOXD13, HRG, HSF4, HSPBP1, HTR2A, HTR2C, HYAL3, HYDIN, IGLL1, IL1RAPL1, IL20RB, IL22, IL5, IL6R, IL7, IMPG1, INSIG1, ISYNA1, ITGB6, ITGBL1, ITIH2, ITIH3, ITPRIPL2, KBTBD12, KCNA4, KCND2, KCNH5, KCNH8, KCNS2, KCNS3, KCNU1, KCTD16, KCTD19, KIAA0319, KIF25, KIF6, KIFBP, KIFC1, KLHL34, KLHL40, KMT5C, KNG1, KRTCAP2, LAMA1, LAMB2, LAMB4, LAMP5, LCTL, LECT2, LENG8, LEPR, LGSN, LHCGR, LHX2, LIN7B, LIPC, LLGL1, LMF2, LMO3, LMOD1, LMOD3, LOXHD1, LPAR3, LRP1B, LRP2BP, LRRC14B, LRRC39, LRRC74A, LRRTM3, LTB4R2, LYG2, MAEL, MAFA, MALRD1, MAP3K15, MAP3K7CL, MAPK10, MASP1, MASP2, MAX, MB, MCAM, MCHR1, MDGA2, MEGF11, MEIG1, MEIOC, MELK, MEP1B, METRN, METTL25B, MEX3B, MFSD12, MFSD2A, MGAT2, MID1IP1, MINAR1, MLANA, MLC1, MMP1, MMP27, MN1, MORN4, MPI, MRPL12, MRPL16, MRPL17, MRPL4, MRPL43, MRPS21, MSGN1, MSTN, MT-ND6, MTCH2, MTHFD2, MUC6, MVD, MXD3, MYBPC3, MYCT1, MYH7, MYL9, MYO15A, MYO1H, MYO3B, MYO7A, MYRFL, MYT1L, MZB1, NALCN, NCALD, NCAM2, NCAN, NDRG4, NDUFA13, NDUFAF8, NDUFB7, NDUFS8, NDUFV1, NECAB1, NEK10, NEK11, NELL1, NETO1, NFASC, NFIX, NFKBIB, NHP2, NHSL3, NKX3-1, NME8, NOTO, NOX3, NPFFR2, NPHS2, NPM3, NQO1, NR1H4, NR2E1, NSDHL, NSMF, NTF3, NTSR1, NUDT16L1, NXPH3, NYAP2, OCA2, OGDHL, OGG1, OLFM2, OLFM4, ONECUT1, OPN3, OPN5, OPRK1, OR8D4, OST4, OTC, OTOG, OTOGL, OTOL1, OTOP1, OTUB1, OTX2, OVCH2, PABPN1L, PADI1, PADI2, PAK4, PAPPA, PARS2, PAX7, PCARE, PCDH17, PCOLCE2, PCTP, PDE6C, PDILT, PFDN2, PHEX, PHF21B, PIGV, PIGW, PIWIL1, PKHD1, PLCH1, PLCZ1, PLD5, PLPP2, PNKD, PNLIP, PNPO, PON2, POU1F1, POU6F2, PP2D1, PPEF1, PPFIA2, PPIA, PPP1R42, PREB, PRKG2, PRLR, PRMT8, PRPH2, PRUNE1, PSD2, PSMD3, PTCHD4, PTH, PTPMT1, PTPN5, PTPRQ, PTX3, PURB, PYGO1, RAB37, RAD21L1, RAD23A, RAD9A, RAI2, RAPGEF4, RASD2, RBM14, RBM15, RBM20, RBMS2, RBP1, RBP3, RDH11, RFC5, RGR, RGSL1, RHOG, RIBC2, RNF157, RNF208, RNF26, RNF44, RPL28, RPS27, RPS27L, RPS28, RPS29, RPS5, RRS1, RSPH1, RSPH14, RSPO2, RSPO3, RYR3, S100A10, S100A16, S100A6, S1PR2, SACK1F, SAMD3, SAMD7, SATB2, SBSPON, SCAMP3, SCN11A, SCN2A, SCN3A, SCN4A, SCN5A, SCNM1, SCTR, SDF2, SDR16C5, SELENOH, SEMA3E, SEPTIN3, SERINC2, SERP1, SERPINE3, SESN2, SF3B5, SFN, SGCG, SGIP1, SGK2, SGSH, SH2D4B, SH3TC1, SHC3, SIAH3, SIGMAR1, SIX2, SLAIN1, SLC11A1, SLC11A2, SLC12A1, SLC13A1, SLC13A4, SLC15A1, SLC15A5, SLC16A3, SLC17A6, SLC17A8, SLC18A1, SLC18A3, SLC19A1, SLC1A6, SLC1A7, SLC20A1, SLC22A7, SLC24A1, SLC24A5, SLC25A39, SLC25A40, SLC25A44, SLC26A3, SLC26A6, SLC26A7, SLC2A12, SLC2A2, SLC34A2, SLC35A4, SLC35D3, SLC35F4, SLC35F6, SLC38A11, SLC39A12, SLC45A2, SLC4A10, SLC5A6, SLC5A7, SLC61A1, SLC67A1, SLC6A11, SLC6A12, SLC6A13, SLC6A18, SLC6A5, SLC6A7, SLC6A9, SLC7A10, SLC7A3, SLC9A3, SLCO1A2, SMC1B, SMIM3, SMO, SMOC2, SNRPN, SNTA1, SNTG2, SORCS1, SOX2, SOX30, SPACA1, SPARCL1, SPATA1, SPATA16, SPATA17, SPO11, SPRY3, SPTSSB, SREBF1, SREBF2, SRGN, SS18L1, SSR4, STK16, STK31, STK32A, STK32B, STRA8, SULT6B1, SUSD4, SUSD5, SUV39H1, SYCE3, SYCP1, SYT13, TAC1, TACR3, TAFA2, TAP1, TARBP2, TAS2R7, TBR1, TBX20, TBX5, TCERG1L, TDO2, TDRD1, TDRD15, TDRD5, TDRD9, TDRKH, TECRL, TEKT4, TEKT5, TESMIN, TFAP2B, TFAP2D, TFPT, TGM3, TH, THAP11, THEM4, THOC3, TIMELESS, TIMM10, TIMM13, TIMM8A, TMC2, TMC5, TMCO6, TMEM101, TMEM108, TMEM121, TMEM138, TMEM167B, TMEM169, TMEM179, TMEM182, TMEM216, TMEM223, TMEM244, TMEM47, TMEM52B, TMPRSS15, TMPRSS6, TMPRSS7, TMUB1, TNPO2, TOMM40L, TPD52L1, TPO, TRAPPC3L, TRHR, TRIM42, TRMT9B, TRPA1, TRPC3, TRPC4, TRPC5, TRPC7, TRPM2, TRPV6, TSGA10, TSHR, TSPAN19, TTC29, TTC6, TTYH2, TUBA1A, TUBB, TULP1, TXLNB, TYR, TYSND1, UBA52, UBE2C, UBE2S, UBL4A, UBL5, UBTD1, UFC1, UMOD, UNC13C, UNC5D, UPK3A, UROC1, UTP4, VAX1, VGLL1, VIPR1, VIT, VMO1, VPS72, VSTM2A, VWA3B, VWC2, VWDE, WASF3, WDPCP, WDR17, WDR64, WDR72, WNT3A, WNT8A, XRRA1, YIF1B, YIPF7, ZBTB39, ZBTB45, ZC3HC1, ZNF804A, ZNF804B, ZP2

Column: 41598_2021_89464_MOESM16_ESM.xlsx-Sheet1-Name
Caption: E vs A groups. The information of these genes was integrated in Supplementary Table **16**  Supplementary Information 16
Genes (26): APOA4, CFD, COCH, COLEC11, CYBA, FAU, GAPDH, GFI1, HEXIM1, MASP1, MASP2, MIF, NLRX1, NOP53, NR1H4, OTOP1, PTX3, RARRES2, RBM14, SERPING1, SLC11A1, SLC26A6, STAT2, STING1, TKFC, TRIM62
